Paper: PMC5793349
Source: Rummagene, which extracts columns of genes from supplementary tables. Genes are given as human symbols even where the study used another organism, and not in the table's order.

Column: 12881_2018_537_MOESM2_ESM.xlsx-Leht1-Unnamed_4
Caption: coding areas. After filtering the exome data to exclude germline variants, a total of 1**2**  Summary of somatic variants identified in pulmonary metastasis of the BML patient by whole exome sequencing. (XLSX 34 kb)
Genes (104): ADAMTS14 ADGRB1 AHNAK AMY2A ANKRD36 AOC3 ATP8A2 BMP8B BPTF BRD10 BRD3 BRD7 C4A CACNA1H CALU CARD10 CCND3 CLCA2 CNPY3 COL21A1 CRYZL1 CSNK1D DCP1B DDB1 DDC DIPK2A DLAT DNAH1 DNAH6 DNAH7 FAM9A FBN3 FCRL5 FLG2 FLT4 FMNL2 FOXD4L1 FOXD4L4 GPR107 HERC2 HEXIM1 IQANK1 ISL1 KIAA0040 KIF26A KRT18 KRT86 LRRC37A LYRM7 MAGEB1 MMD2 MUC12 MUC16 MUC17 MUC4 MUC5AC MUC5B MUC6 NARS1 NCK2 NOTCH1 NOX5 NUTM2G OR1N2 OR52H1 OR8U1 PAPPA2 PARP2 PCDHA1 PDGFRB PDIA5 PHLDB2 PLEC PRSS3 PSMG1 PTPN18 RAD52 RASAL3 RBM19 RGPD3 RIMKLA RPL35 SFSWAP SIPA1L2 SIRPB1 SNX25 SPACDR SPRY3 SUN2 TADA2B TBC1D5 TBKBP1 TLR10 TMEM158 TMUB1 TNKS TRAPPC10 TTPAL UBA1 USP13 USP15 ZNF782 ZNF784 ZNF808

Column: 12881_2018_537_MOESM2_ESM.xlsx-Leht1-Unnamed_5
Genes (103): ADAMTS14 ADGRB1 AHNAK AMY2A ANKRD36 AOC3 ATP8A2 BMP8B BPTF BRD10 BRD3 BRD7 C4A CACNA1H CALU CARD10 CCND3 CLCA2 CNPY3 COL21A1 CRYZL1 CSNK1D DCP1B DDB1 DDC DIPK2A DLAT DNAH1 DNAH6 DNAH7 FAM9A FBN3 FCRL5 FLG2 FLT4 FMNL2 FOXD4L1 FOXD4L4 GPR107 HERC2 HEXIM1 IQANK1 ISL1 KIAA0040 KIF26A KRT18 KRT86 LRRC37A LYRM7 MAGEB1 MMD2 MUC12 MUC16 MUC17 MUC4 MUC5AC MUC5B MUC6 NARS1 NCK2 NOTCH1 NUTM2G OR1N2 OR52H1 OR8U1 PAPPA2 PARP2 PCDHA1 PDGFRB PDIA5 PHLDB2 PLEC PRSS3 PSMG1 PTPN18 RAD52 RASAL3 RBM19 RGPD3 RIMKLA RPL35 SFSWAP SIPA1L2 SIRPB1 SNX25 SPACDR SPRY3 SUN2 TADA2B TBC1D5 TBKBP1 TLR10 TMEM158 TMUB1 TNKS TRAPPC10 TTPAL UBA1 USP13 USP15 ZNF782 ZNF784 ZNF808
